Paper: PMC12212719
Source: Rummagene, which extracts columns of genes from supplementary tables. Genes are given as human symbols even where the study used another organism, and not in the table's order.

Column: mmc1.xlsx-Sheet1-Table_S1_106_prognosis-related_genes_for_HCC
Genes (106): ABCA8, ACADL, ACADS, ACAT1, ADH1B, ADH1C, ADH4, ADRA1B, AFM, ALDH8A1, ALDOB, ALYREF, ANGPTL1, ANXA10, APOF, ASPA, ASS1, BCL9, C8A, CCNB1, CD5L, CDC6, CDCA5, CDK1, CDKN3, CENPI, CENPW, CKS2, COLEC10, CPEB3, CPS1, CRHBP, CSTB, CTSA, CYP2C9, DEPDC7, DMGDH, DNASE1L3, DSN1, ECM2, ENAH, EXO1, F11, FBP1, FLVCR1, FMO2, FTCD, GHR, GINS4, GLYAT, GLYATL1, GNA14, GYS2, HELLS, HGFAC, HMMR, HSD17B13, IGSF3, IVD, KIF20A, KIF3A, KLKB1, KLRB1, LCAT, LIN9, MCM10, MTFR2, N4BP2L1, NCKAP5, NEK2, NR1I2, PBK, PBLD, PCK1, PDE2A, PDGFA, PDK4, PON1, PROZ, PTPRB, PZP, RASGRP2, RBP5, RCL1, RNASEH2A, RRM2, SACK1D, SERPING1, SLC17A2, SLC22A1, SLC22A10, SLC25A19, SNRPE, SORT1, SPDL1, SRD5A2, STEAP4, TLCD1, TRIM45, TRIP13, TRMT6, TTC13, TUFT1, UBE2T, VIPR1, VSIG4
